Gene lists read by software from the paper's tables and supplementary files (Rummagene). Names were converted to human gene symbols, whatever the organism studied; row order is not kept.

Genes (90): ABTB2, ADAMDEC1, ALG9, ARHGEF5, ASPHD1, ATF6, ATP6V1H, ATP8B4, AURKA, CCL17, CCL24, CDC123, CHD1L, CLINT1, COLQ, COPS6, COQ2, DCLRE1A, DCLRE1C, DNAI2, DNASE2B, DOC2B, ELOVL1, EMILIN1, FAM120A, FBXO40, FGD6, GCKR, GHR, GSTA1, HDAC5, HLF, HTATIP2, KCTD5, LILRB4, LRIG2, MAP7D3, MRPS11, MS4A4A, N4BP1, NELL1, NRXN1, OLAH, PABPC4, PAX2, PDE3B, PDGFRA, PEG3, PEX2, PHLDB1, POSTN, PRKCB, PSMD4, PTP4A2, QKI, RANBP9, RBM4B, RHO, RHOT1, RNASEH1, SDS, SEC62, SERPIND1, SHISA6, SLC24A1, SOD1, SPC25, ST6GALNAC2, ST8SIA2, TCF21, TEX10, TF, TFG, TMEM11, TMEM147, TMEM184B, TPM1, TRPM1, TYR, UBA2, UBAC1, UBE3A, VSIG4, WAS, WDR43, WDR46, ZNF214, ZNF500, ZNF611, ZNF821
Column: 41598_2025_23772_MOESM1_ESM.xlsx-Table_S3-Unnamed_70

Genes (89): ANKFY1, ANKRD55, ATG5, CLDN6, CLEC3B, COL14A1, COMMD9, CUEDC2, CXCL2, DHX16, DNAJC13, DPY19L4, EFR3A, EIF2B2, EIF3I, ELMO1, FBXL8, FCRL2, FKBPL, GANAB, GIPC1, GLDC, GLIPR1, GLRX2, GPR65, GPR68, GTF3C5, GYS2, H3C4, HAL, HGD, HPD, HSPA12A, IRF2BP1, KNTC1, LILRB4, LST1, MAML1, MAP4K5, MOBP, MPHOSPH10, MRM1, MTMR3, MYOZ1, MYOZ2, MYOZ3, N4BP3, NEFL, OBSCN, OGFR, PCOLCE, PDE4B, PDGFRB, PPP1R13L, PSMD7, PTH1R, RAD50, RBL1, RBX1, RGS6, RORB, RPRD2, SEMA6C, SERPINI1, SLAMF1, SLC30A5, SMNDC1, SP3, SRBD1, ST7, TACR3, TASL, THRAP3, TMEM115, TMEM127, TMEM70, TMPO, TMPRSS4, TNNT3, TPM2, TREM2, TRPC4AP, TYRP1, VTI1B, WTAP, YAP1, ZKSCAN3, ZNF415, ZNF500
Column: 41598_2025_23772_MOESM1_ESM.xlsx-Table_S3-Unnamed_71

Genes (86): ARL8B, ARPP21, BEX1, BTAF1, BTBD1, CAPN11, CASZ1, CLDN1, CNPY2, DCHS1, DHX57, ELP1, ERAL1, ESYT1, EXOC1, FBXL4, FKBP15, GINS3, GPR65, GRB14, GSTA1, HABP2, HHEX, HPN, INTS15, IQSEC3, IRF2BP1, LBX1, LMTK1, LYVE1, LZTR1, MAPKAP1, MBTPS1, MKRN2, MTMR14, MTMR2, MUC7, NCOA4, NDUFAF1, NELL2, NFATC2IP, NHP2, NUP214, NXPH3, PADI2, PDE4D, PDGFB, PILRA, PKP3, PPIP5K2, PRKCG, PRPH2, PSMD13, PSMF1, RAB25, RANBP9, RIC3, RNF6, SCN1A, SEC14L5, SERPIND1, SERPINF1, SLC1A2, SNAP91, SNUPN, SPTLC1, SRP9, STAB1, TCF3, TFEC, TFG, TGOLN2, TMEM70, TMEM9B, TNFSF4, TNNT3, TP73, TRIM46, TROAP, TSGA10, UBA7, VAMP3, VCL, VSIG4, ZBTB16, ZNF37A
Column: 41598_2025_23772_MOESM1_ESM.xlsx-Table_S3-Unnamed_72

Genes (85): APOBEC2, ARHGEF12, BAG3, BCL10, CCL18, CDK10, CDK2AP1, CDT1, CENPO, CFH, CHMP2A, CHMP7, CLEC4A, CLEC5A, COLQ, COPS6, CORIN, CYTH4, DIRAS3, DMTF1, DOK2, EID1, ERAL1, FKBP15, GTPBP4, GYS2, HAL, HPD, HPX, HSP90B1, KCNK12, KDM3A, KLK8, KLRG1, LONRF3, MKNK1, MRPL3, MTMR2, MYF6, MYOZ1, NCOA4, NID2, NOP10, NPPC, OBSCN, PCID2, PDGFRB, PDK4, PLN, PRDX4, PTPN4, PTPRN, PWP1, RETN, RRM1, SCRG1, SELP, SLC25A46, SLC30A5, SLC35B1, SLC6A12, SMAGP, SMC4, SMC6, SNPH, SPG21, SPIN1, STAB1, STX16, STX18, SURF2, TAOK2, TDRD7, TESK1, TMEM223, TMEM33, TNFSF18, TTLL4, TUB, TUBA1B, VCAM1, VIM, WARS1, ZNF174, ZNF221
Column: 41598_2025_23772_MOESM1_ESM.xlsx-Table_S3-Unnamed_73

Genes (85): ABCB1, ADAM12, ALX1, ARHGAP15, ARID5B, ATP6V0E1, ATXN10, B3GALT2, B4GALT3, BAIAP2, BCAS2, BCL2L11, BCL2L13, CCL23, CDC37, CDCA3, COL14A1, DNAJC13, DYRK1B, EI24, FKBP15, FNDC3A, FRS2, GDF5, GPR65, H2BC17, HABP2, HGFAC, HPN, HRG, IL32, KCNK13, LDB3, LILRB4, LPAR3, METTL9, MRM1, MS4A4A, MTHFD2, MUL1, MYOC, NDST2, NPTN, NPTX1, NSFL1C, OSBPL11, PARK7, PLP1, POPDC2, PPP1R3C, PREB, PREPL, PSTPIP1, PTBP2, PTP4A2, PTPN7, PTPRR, RAB35, RCL1, RIN2, RPGRIP1, RRM2, S100A14, SERPIND1, SGSM3, SIGLEC1, SLC12A3, SLC25A12, SLC49A3, SPAG16, STMN2, SULF1, TGM3, THOP1, TLK1, TMEM123, TNFSF18, TOR1B, TSHR, TSPAN13, USP48, VPS4A, WDR11, YAP1, ZNF214
Column: 41598_2025_23772_MOESM1_ESM.xlsx-Table_S3-Unnamed_74

Genes (85): AHDC1, ARHGAP33, ATP2C1, ATP6V1D, CBLC, CBX3, CCDC85C, CDK5R1, CEACAM21, CFH, CNKSR2, COG4, COX7A2L, DENND1A, DNAJC13, ELP1, EMILIN1, FAM107A, G6PC3, GPR68, HMGCS2, HPX, HSPH1, IGFBP1, ITGB1BP1, KCNAB2, MAT2B, MFAP5, MPHOSPH6, MPZL1, MRPL24, MXRA5, MYOD1, NCK2, NRCAM, PCDHGA9, PIAS1, PLAT, PLSCR1, PPM1F, PRMT3, PTGIS, PTPN9, PVALB, RAB7A, REM1, RIPK1, SEC24A, SERPIND1, SF3A1, SIM1, SIRT2, SKIC3, SLAMF8, SLC17A1, SLC35B1, SLC66A1, SNX11, SNX13, SOS1, SPIN1, SPOCK2, SPRING1, SRC, SYNPO2L, TDRD7, TECPR2, THPO, TLR7, TMEM115, TMEM126B, TMEM147, TMEM59L, TMEM9B, TPP2, TRMT61A, TSPO2, UPF2, USO1, VPREB1, XYLT2, ZBED5, ZFC3H1, ZFPL1, ZMYM4
Column: 41598_2025_23772_MOESM1_ESM.xlsx-Table_S3-Unnamed_75

Genes (81): AKAP8, APPL1, ATP6V1H, BSN, BUB3, C19orf53, CD163, CDC14A, CEP57, CLEC1A, CLEC5A, CLPP, DENR, DHX38, DPEP2, FAIM2, FZD7, GAS7, GIMAP6, GPR132, GREM1, HAMP, HGD, HGFAC, HP, HRG, HS3ST3A1, IQSEC2, ITIH2, KDELR1, LONRF3, MARCO, MBTPS1, MRPS31, NEUROG2, NKX6-1, OBSCN, OMG, PEX2, PHLDB1, PODXL, PORCN, PRKCE, PTN, RAB3A, RGS9, RNF10, SERINC3, SLAMF8, SLC24A1, SLC5A2, SLC9A6, SLN, SMC5, SNED1, SRF, STAP1, STAT2, STRAP, STX12, SYNCRIP, TAOK2, TBC1D16, TBC1D17, TCAP, TFB2M, TLR8, TMED10, TMEM70, TNNT2, TPT1, TRAPPC3, TRIM29, UBAC1, VSIG4, YLPM1, ZBTB16, ZNF37A, ZNF688, ZNF780B, ZXDB
Column: 41598_2025_23772_MOESM1_ESM.xlsx-Table_S3-Unnamed_76

Genes (80): ACSM5, ANKRD1, APPBP2, ARHGAP26, ASAP2, ATXN2L, AURKA, CCN4, CCR2, CD101, CDC50B, CDK2AP1, CGRRF1, CNKSR1, COPB2, DDN, DDX18, DNAJC2, DNASE2B, EFR3A, EI24, ESS2, FERRY3, GANAB, GGCT, HAP1, HHEX, HMGCS2, HPX, HSPB7, IFT27, IGFBP1, IL17RA, IL18RAP, IL19, INPP5E, ITIH3, KDELR2, KEAP1, KLK5, LILRB2, LYPLA2, MATR3, METAP1, MS4A4A, MS4A6A, MYL11, NEUROD6, NHEJ1, NPY5R, OSBPL11, PCDH12, PCDH9, PIKFYVE, PIR, PPARG, PROS1, PTPRN, RAD21, REC8, RGS16, RGS5, RIPK1, SIGLEC7, SIGLEC9, SLC18A2, SLC49A3, SMC2, SNX3, SPIB, TAOK2, TCF21, TMEM11, TREM2, TRIM10, TSN, UCP3, ZFYVE21, ZNF133, ZZZ3
Column: 41598_2025_23772_MOESM1_ESM.xlsx-Table_S3-Unnamed_77

Genes (79): ABTB2, ADAMDEC1, AGGF1, APBB3, ARHGEF1, ATXN2L, CD209, CHAC1, CYTH2, DCTN6, DDX24, DSTN, DYNLT1, ECD, EFEMP2, EIF2S2, EIPR1, EMILIN1, FKBP15, FSTL4, G0S2, GDF3, GDF5, GMPPA, GNL2, GTPBP4, HAMP, HLF, HP, HRG, HTATIP2, ITIH2, KLF1, KNG1, LDHAL6B, LRRC17, LY86, LYPLA2, MAP7D3, MAST2, MED16, MKRN2, MTMR3, MYL12A, MYOM1, MYOZ1, NTRK1, OASL, OSBPL11, P2RY13, PCP4, PDE5A, PODNL1, PSTPIP1, PTGER2, RAB27A, RANBP3, RARB, RB1, REEP1, RGS9, RORA, S1PR2, SEMA6C, SIGLEC7, SLC66A1, SNAPC4, SNX5, SPTBN5, SYN2, THRAP3, TMPO, TUBG2, TXNL1, VPREB1, ZDHHC24, ZKSCAN4, ZMYM4, ZNF142
Column: 41598_2025_23772_MOESM1_ESM.xlsx-Table_S3-Unnamed_78

Genes (78): ADAM19, AKAP3, ARHGEF1, ARPC4, BTAF1, BTBD8, C1orf116, CHMP5, CIAO1, CILP, CLDN17, CLEC10A, CLEC5A, CNIH4, COPS2, CPA4, DBF4, DEF6, DLC1, ECPAS, EID1, EIF4E2, EMCN, EMILIN1, ERGIC3, FAM32A, FEZ2, GIPC1, GOLGA7, GUF1, HAT1, HPD, HPX, HSD11B1, HYAL1, IL17B, IL18RAP, INTS5, ITIH3, KIF3B, LGALS4, LHX2, LILRA5, LSM6, MANF, MTDH, NTRK2, NUBP2, PDE9A, PEX11B, PRDX4, PTPRJ, RARRES1, RASL11B, RBL1, RTN1, SGK1, SIGLEC8, SIGLEC9, SLC38A7, SLC49A3, STAR, SYPL1, TMEM70, TNFRSF14, TPI1, TREM1, TTK, TUSC2, U2AF2, UBE2D2, USP14, USP36, YKT6, ZDHHC24, ZNF155, ZNF324B, ZNF771
Column: 41598_2025_23772_MOESM1_ESM.xlsx-Table_S3-Unnamed_79

Genes (76): ACSL6, ACTR1A, ADAMDEC1, ADO, ANAPC5, AZIN1, BAG5, BCAS2, BCL2L13, CACNA1H, CCR2, COPZ2, CORO7, CSRP3, CUTA, DCTN6, DHX38, DOK2, ELL, GAR1, GDAP1L1, GNA13, GPR52, HPGDS, HPN, HRG, HSD17B2, HSPB7, IBTK, IGFALS, IMP4, INPP4B, IPO13, IRX4, KNG1, KSR1, LBX1, LEFTY1, LIPC, MACROH2A1, MAP4K5, METAP2, MS4A6A, MYL9, NCBP2, PAX7, PEG3, PLEKHB2, POMT2, PPM1F, PRKRA, PSTPIP1, RAB3B, RARRES2, RGS9, RHOT1, RRAS2, RRM1, SCN1A, SEC24C, SF3B5, SIGLEC7, SLC1A4, SLC25A24, SOX18, TMEM59, TNR, TRAF1, TSHB, UBE2D3, VAMP3, VPS53, XPOT, ZBED2, ZBTB1, ZBTB16
Column: 41598_2025_23772_MOESM1_ESM.xlsx-Table_S3-Unnamed_80

Genes (74): ADCK2, ANGPTL4, ANKRD55, ARHGEF1, ARHGEF15, ASAP2, AVIL, BAG2, BAG3, BAHD1, BFSP2, CAMKV, CCL1, CCR9, CD93, COL5A3, CTNNA3, DACT1, DIRAS3, DNAJA2, ERGIC3, GLRX2, GNL2, GYG2, H2BC13, HPX, HYAL1, IGF2BP3, IL18RAP, ITIH3, KEAP1, KIF2C, LECT2, LUC7L3, MAOB, MAP3K2, MIER2, MRPL40, MYH13, N4BP1, NCKAP1, NOP10, NPTN, NUP93, ODR4, ORMDL2, OTOF, PDHA2, POSTN, PPM1F, PSTPIP1, REM1, RETN, RGS4, RHBDF2, ROBO4, SAE1, SERPINI1, SEZ6L, SH3GL2, SIGLEC9, SLC12A2, SLC61A1, TMEM33, TMEM59L, TNFRSF4, TP73, TXNDC9, TXNL1, UBE2N, WNT2, XPOT, ZBTB1, ZNF174
Column: 41598_2025_23772_MOESM1_ESM.xlsx-Table_S3-Unnamed_81

Genes (75): ACTR1A, ADAMDEC1, ARL8B, ATP2C1, ATP5MJ, CCL2, CCN4, CD160, CD163, CLEC1B, COMMD9, CPSF1, CRLF1, CROCC, DERA, ENDOU, FAIM2, GANAB, GPR173, GPR52, GRAP2, H2BC14, HMGN4, HRG, IARS2, IGFALS, JTB, KHK, KIF20A, KIF3B, KYNU, LGALS4, LILRB1, LSR, MAT1A, MXRA8, MYL11, NKAIN1, PCTP, PGRMC1, PIP4K2C, PLP1, PPCS, PPP1R13L, PPP3CA, PREPL, PTP4A2, RALY, RAMP3, RASIP1, RRAD, RRAS2, SEC24A, SHMT2, SLAMF8, SLC1A6, SMPX, SNED1, SNX17, SOX10, TBC1D16, THAP3, TMED7, TMEM161A, TOP3B, TRIM32, TRPC3, TSPAN2, TXN, TXNL4B, UQCRC2, UTF1, WDR59, ZIC3, ZWINT
Column: 41598_2025_23772_MOESM1_ESM.xlsx-Table_S3-Unnamed_82

Genes (75): ACTR1A, BET1L, CBLL1, CCDC88A, CD101, CD300C, CFDP1, CNBP, COPS6, CTR9, CXCL12, DDX49, DHRS3, DMAC2, DPEP2, EIF3M, FAM120A, FBXL18, GANAB, GIT2, GPR68, GPR87, HAMP, HDHD5, IGFBP1, INHBC, ITGA8, ITIH3, KLKB1, LIPC, MAML1, MBL2, MED9, MINPP1, MMP24, NDUFAF1, NPHS2, OBI1, OLFML3, OTOF, PARK7, PCGF3, PMFBP1, PMP2, PMPCA, PRKCG, RAB11FIP2, RNF11, RNF8, RWDD1, SALL1, SCAMP1, SIGLEC9, SLAMF1, SLC16A6, SLC24A2, SLC38A10, SLC6A1, SNX17, SOX14, SP100, SPAG9, TAF1B, TMED10, TMEM39B, TTLL5, TXNDC9, TYR, UBE2D4, UQCR10, VRK2, WBP4, WDR41, YIF1A, ZNF654
Column: 41598_2025_23772_MOESM1_ESM.xlsx-Table_S3-Unnamed_83

Genes (75): ACSBG1, ADAMDEC1, ADAMTS2, ADIPOQ, ANP32B, ASB4, B4GALT3, BAG2, CLPP, COL14A1, COPS8, CROCC, CSTF2T, DAP3, DCAF7, DNAJC13, DNASE2B, DYNC2I1, EDF1, FGL2, GIMAP4, GRAP2, HES2, HSPB7, INSR, ITIH2, ITM2A, KHK, KLHL26, KNG1, LRRC8E, LYPLA1, MAOB, MAP3K6, MAPK10, MFN1, MS4A6A, MT1G, N4BP3, NBAS, NID2, NOL7, NUP188, NUP85, PDIA6, POU1F1, PSTPIP1, QKI, RAB3GAP1, RACGAP1, RCN3, RNF7, SCG3, SDC2, SEMA6C, SF3B2, SFRP4, SIX5, SLC25A24, SLC8A1, SOS1, SPG21, STAT1, TMEM161A, UBAP2L, UNC5C, USP15, VPS35, WASHC5, XPNPEP1, YIF1B, ZDHHC3, ZMAT4, ZNF444, ZPBP
Column: 41598_2025_23772_MOESM1_ESM.xlsx-Table_S3-Unnamed_84

Genes (75): ABCA6, ADAM20, ADAM21, ADCK2, ARHGEF12, ATG3, AURKA, CALCOCO2, CD101, CDC37, CHD1L, CLDN14, CNIH4, DDX25, DMAC2, EPPK1, ESRP1, ESS2, ESYT1, FARS2, FBXO40, FXR1, GMNN, GTF2H5, HEATR1, HNRNPA0, ITIH2, ITIH3, KLKB1, LAX1, LBP, LILRA1, LSG1, LY86, MAT1A, MORF4L2, MS4A4A, MT1M, MYH13, MYOZ1, NCR1, NECAP2, NOP16, NRBP1, OLAH, OTOF, PCDHGA9, PGAP1, PPEF2, PTPRR, RAMP3, RAP1GAP2, SART3, SEC16A, SEMA3E, SIX1, SLC14A1, SNAP25, SOX13, SPAG7, STAB1, STAT5A, STK25, TMEM184C, TNFRSF12A, TRAF3IP3, TRIM32, TUBG2, TXNDC9, UBA2, UNG, WDR45, XYLT1, ZBTB17, ZNF211
Column: 41598_2025_23772_MOESM1_ESM.xlsx-Table_S3-Unnamed_85

Genes (69): AHNAK, ARHGEF12, ARL2BP, BTBD7, CABP1, CHFR, CTR9, CUL1, EIF4E2, EPN3, EXOC1, GANAB, GLRX2, GRAP2, IFI44, ITIH3, KCNJ8, KCNQ4, KLF15, KNG1, LAPTM4A, LCAT, LMTK1, LONRF3, MBL2, MORC2, MRC2, MS4A4A, MTTP, MYOZ2, NECAP2, NUP210, NUSAP1, OGFR, PABPC4, PACS1, PCGF3, PRDM11, PREB, PREPL, PRKACG, PROZ, PVALB, RAD50, RANBP3, RGS19, RGS6, RNF220, SEC61B, SEMA6B, SLC12A8, SLC22A3, SNCG, SNED1, SPARC, SPATA7, SPOCK3, STX3, TMEM50A, TMPO, TREH, UBE2D4, UFC1, USP34, USP39, UXT, VPREB1, ZC3H7B, ZNF614
Column: 41598_2025_23772_MOESM1_ESM.xlsx-Table_S3-Unnamed_86

Genes (71): ABCB9, AHSP, AKAP13, ASCC3, ATG5, ATP6V1D, ATXN10, BAIAP3, C5orf15, CAMSAP1, CLPB, CPAP, CROCC, DCTN2, DERA, DNAJC13, DPYSL4, FBP2, FBXO9, FNDC3A, GFPT2, GLT8D1, GREM1, ISG15, KHK, KLRG1, KNG1, LBP, LGALS4, LILRB2, LMBR1L, LRPPRC, LYPLA1, MACROH2A1, MIOS, MT1G, MYLK, OTOF, PCDHGB5, PKNOX2, PKP4, PRL, PRND, PTGES3, RAB3A, RGS9, RRP1, RWDD2B, SEC61A1, SKIC3, SLAMF8, SLC25A36, SORL1, SPP1, ST8SIA3, TAGLN, TAP1, TCF25, TIMM17A, TMEM40, TMEM59, TOR1AIP1, TRAPPC2L, TREM2, TSEN34, URB2, USP1, VPS54, ZNF174, ZNF34, ZNF592
Column: 41598_2025_23772_MOESM1_ESM.xlsx-Table_S3-Unnamed_87

Genes (70): ANKRD1, ANO2, API5, ATF6, ATP6V1H, BAG3, CAMK1G, CARM1, CARS2, CASZ1, CDC123, CNOT1, CTDSP1, DLGAP5, DTL, FERMT1, GPRC5B, GREB1, HDHD5, HS3ST3A1, HTATIP2, ICMT, IFT46, KALRN, KCTD2, KIF23, KLKB1, LCAT, LECT2, LUC7L3, MADCAM1, MAN1A1, MAPK12, METAP2, MPHOSPH6, MT1M, NDUFAF1, NNMT, NR2F1, OTUD4, PAPOLA, PITPNB, POMT2, PPM1F, PRDM11, PSMD14, RGS7, RNF11, RTN3, SCARF1, SCGN, SEC14L5, SLC13A2, SLC35B1, SLC49A3, SST, STK25, STMN4, SYP, TBX2, TOMM20, TREM2, TREX1, UPF2, URB2, VPS35L, WDR41, ZBTB16, ZBTB39, ZFTA
Column: 41598_2025_23772_MOESM1_ESM.xlsx-Table_S3-Unnamed_88

Genes (69): ADCK2, ALDH1A2, BTBD1, CD93, CDIPT, CLEC10A, CLPP, CNKSR1, CUL7, DENND1A, DLEC1, DNAI1, EDC4, EDIL3, ENOSF1, GAR1, GIPC1, GNG13, HRH4, HSD17B12, INTS15, KAT5, KCNQ4, KCTD5, KDELR2, KIF14, KIF17, KNG1, KRT75, LGALS4, LMCD1, LMOD1, MAST1, MT1F, MTCH1, MTTP, MYO16, MYOZ1, NCAPG2, NCOR2, NRBF2, ORM1, PKNOX2, PNMA2, POGK, PRPF18, RASL12, RGS16, SCN7A, SEMA6B, SF3A1, SLC2A9, SLC66A1, SNPH, SNX17, SPAG8, SUB1, TAC1, TAGLN, TCN1, TFPI, TOP3B, UBXN2B, YIPF4, ZBTB39, ZFYVE16, ZMPSTE24, ZNF174, ZNF471
Column: 41598_2025_23772_MOESM1_ESM.xlsx-Table_S3-Unnamed_89

Genes (68): ACBD3, ACTR1B, ARPC2, BCKDK, C11orf58, CAMKK2, CCL21, CDCA8, CER1, COL5A3, COMMD8, CRYZL1, DCTN2, DDX27, DENR, DSTN, EMID1, GDF5, GIT2, GNLY, GPR107, GPR37L1, HAMP, HAUS2, IPO7, IQSEC2, LBP, LILRA5, LIPC, LRRC17, LSR, LYVE1, MAN1A1, MAPK8IP3, MCF2L2, MLH3, MT1G, MTCH1, MYLK, MYOF, NMUR1, NUDT9, OTC, POPDC2, PTP4A2, RAB25, RIC8A, RNF144A, RORA, SEC62, SGSM2, SKIC3, SLC66A1, STAP1, TAF1B, TAX1BP1, TBL1X, TGM2, TIMM17A, TLK1, TLR1, TM6SF1, TMEM109, TRPC4AP, TSEN34, ZBTB6, ZDHHC3, ZNF771
Column: 41598_2025_23772_MOESM1_ESM.xlsx-Table_S3-Unnamed_90

Genes (69): ALDH6A1, AMOTL2, ARFRP1, ARL8B, BTN3A3, CCR2, COMMD8, CXCR6, DCLRE1B, DIPK2B, DLEC1, DNASE2B, EIF2AK1, FANCI, FXYD7, GPR68, H2BC17, HIBCH, HNRNPA0, HPS6, HTATIP2, JMJD6, LAPTM4A, LCAT, LILRB1, LONRF3, MAN1A1, MIIP, MLLT11, MRPL20, MT1X, MTCH2, NGLY1, NNMT, NOC2L, PAH, PICK1, PITRM1, PLK4, PSTPIP1, PWP1, RAD50, RHOF, RNPS1, RTN1, S100A14, SEMG2, SNUPN, SOCS3, STAB1, STK16, TBL2, TBXAS1, TECPR2, THY1, TMEM185B, TMEM33, TMPRSS11D, TNFRSF12A, TSPAN7, TYR, UBXN4, USP15, WDR41, YAP1, ZEB2, ZFAND3, ZNF675, ZNHIT1
Column: 41598_2025_23772_MOESM1_ESM.xlsx-Table_S3-Unnamed_91

Genes (65): ABI2, ACTR1B, AHSA1, ARPC1A, ARPP21, CBX3, CD300C, CDIPT, CERT1, CIAO1, CLPP, COPS6, CUL7, DLK2, FARP2, FOXD3, GIPC1, HDAC7, HJURP, HNF1B, IL20RA, JMJD6, KLHL26, KLRG1, LECT2, LY86, MAOB, MBOAT7, MMRN2, MORC1, MRPL3, MS4A4A, MT1F, MTMR14, MXRA8, MYL9, NECAP2, NR2E3, NSUN3, OPA3, ORM1, PKNOX2, PLA2G6, PRKD2, RRS1, RUVBL1, RYR2, SCFD1, SEC22A, SERPINA5, SF3B2, SI, SIGLEC7, SPAG9, SYNPO2L, TIMP1, TMEM127, TMEM59, TMEM70, TMSB15A, TRPC3, TTC27, TYRP1, ZC3H15, ZNF768
Column: 41598_2025_23772_MOESM1_ESM.xlsx-Table_S3-Unnamed_92

Genes (64): ACTR10, ARFRP1, ARL8B, ATP6V1D, BFSP2, C1orf116, CALCOCO2, CBX6, CD101, CD96, CHD9, CUL7, CUX2, ESS2, ESYT1, FAM124B, FRS3, GORASP1, HDHD5, HPS6, IGF2BP3, LGALS4, LILRA1, LRRN3, LSM1, MAT1A, MCM10, MT1G, NCKAP1, NIT2, NPTN, NR2F1, OBSCN, OLAH, OTC, PCK1, PCSK6, PJA2, RAB35, RBM34, RCN3, SCN1A, SEC63, SLC5A4, SNX5, SPON2, SSNA1, STAM2, STMN2, TIMP2, TMEM147, TMSB10, TRAPPC3, TRIM10, TTC23, UBA7, UBE2D4, UBE2Z, UBXN6, WDR11, WDR12, WWP2, XYLB, ZNF208
Column: 41598_2025_23772_MOESM1_ESM.xlsx-Table_S3-Unnamed_93

Genes (65): ABCB1, ADAMTS12, AIPL1, ALPK3, AP1M2, ARMH3, ASPN, ATP6V1H, BTN2A1, CENPN, CLEC5A, COLQ, ECPAS, ERG28, GRAP2, HSPB7, HTATIP2, IPO7, IRS4, KCMF1, KCNAB1, KIF17, KLRG1, LILRB1, LILRB3, LIPC, LYVE1, MAP3K13, MBL2, MMP28, MRPS28, MT1X, MYCT1, NAALADL1, OSBPL11, PABPC4, PAH, PCK1, PGRMC1, PLXNC1, POSTN, RABGEF1, RGS19, RRP1B, SCN2A, SEC61A1, SF3B4, SIGLEC8, SLC38A7, SLC5A5, SPATA7, STUB1, SUSD4, TGFB1I1, TMEM115, TNIP2, TNS1, TOM1L2, VGF, XPOT, YKT6, ZC3H15, ZFTA, ZKSCAN3, ZMPSTE24
Column: 41598_2025_23772_MOESM1_ESM.xlsx-Table_S3-Unnamed_94

Genes (65): ABCB4, AKAP3, AP3B2, ATG5, BEX1, CABIN1, CCDC47, CD160, CD96, CHCHD2, COPS6, GIT1, GLT8D1, GORASP2, HKDC1, HMG20B, HMGN4, HPGDS, IL17RC, LILRA2, LILRB2, LIPF, LONRF3, LYVE1, MAN1A1, MAP7D3, MPIG6B, MT1G, NES, NMUR1, NOP10, ORM1, PBK, PGLS, PREB, PTGES3, RANBP3, RANBP9, RAX, RNF34, SCRG1, SEC61A1, SEC61B, SERPINA1, SERPINA5, SH3GL2, SLC6A1, SLCO5A1, SMC5, SPEG, SSX3, STIP1, STRAP, SUCLG1, TGFB2, TMBIM4, TPM1, TRIP4, TULP4, TXNL4B, USP36, WARS1, YIPF2, ZBED2, ZFP30
Column: 41598_2025_23772_MOESM1_ESM.xlsx-Table_S3-Unnamed_95

Genes (65): ABCC9, ADPGK, ALX1, ATF7, ATXN2L, BRSK2, COG4, COPS6, DOLK, ELMO3, FERRY3, FRS2, FTO, GALR2, GFOD2, GGA1, GLIPR1, GLYAT, GNLY, H6PD, HMGN4, KLK14, LILRB4, MAT1A, METAP1, MRPL15, MT1M, MYL12A, NME5, NUAK2, OGFR, PCDH12, PCK1, PCSK6, PDIA6, PKNOX2, PLA2G2A, PRMT8, PUF60, RBM25, REM1, RGS9, RTN3, SERPINA1, SLC1A6, SLC35A5, SLC6A11, SPC25, STUB1, STX8, STYXL1, TASL, TBL2, TESK2, TFG, TMED1, TNFRSF12A, TOM1L2, TPM2, TRPC4, UBXN6, USP48, UTP3, WDR11, ZNF510
Column: 41598_2025_23772_MOESM1_ESM.xlsx-Table_S3-Unnamed_96

Genes (62): ABCB1, ABI2, AHCTF1, ALDH6A1, BTBD1, CDC123, CEPT1, CPSF4, CRISPLD2, CXCR6, DERA, DKKL1, DLGAP5, DNAJC12, DOT1L, DPM1, EMILIN1, F11R, FBXL5, FKBPL, GPNMB, HMGXB3, ICMT, KERA, LEFTY1, LYPLA2, MRPL9, MRPS28, MRS2, MTTP, NGRN, NMUR1, OSBPL9, PADI2, PCCA, PLVAP, PODNL1, PWP1, RAB35, RPL13A, RTN4, SERPINA4, SERPINF2, SHQ1, SLC10A2, SLC13A2, SLC35B1, SLC6A1, SMC2, SORBS2, SPARCL1, SPTBN5, TMEM126B, TNFSF4, TNS4, TXLNA, UCP2, WDR47, WTAP, WWP2, YAP1, ZFTA
Column: 41598_2025_23772_MOESM1_ESM.xlsx-Table_S3-Unnamed_97

Genes (62): ABCB4, ADAMTS8, ADI1, AKAP13, ALS2CL, ANKS1B, ARHGEF11, ARPC2, B3GNT4, CACNA1G, CCNB2, CD2AP, CDC37, CEACAM21, CLEC10A, CLEC4E, COLEC10, COPS8, CPSF1, CREB3L1, CXCR6, FILIP1L, HAMP, HMGN4, IBTK, IFI44, IGF2BP3, KIF21B, LILRA5, MBTPS2, MKRN2, MRPS16, MRTFB, MT1F, MYLK, NAE1, NDOR1, NUDT9, NUP37, PCK1, PHF20L1, POFUT2, PON1, PPFIBP2, PRG4, SERPINF2, SLC13A1, SLC8A1, SNRNP200, SNTG2, SRCAP, TCEAL4, TIMM17B, TMEM115, TMEM9B, TOP3B, TUSC2, UCHL1, VTI1B, WT1, YIPF2, ZNF549
Column: 41598_2025_23772_MOESM1_ESM.xlsx-Table_S3-Unnamed_98

Genes (59): ADM2, AMOTL2, ANGPTL7, ARC, BET1L, CAMKK2, CD160, CDCA3, CLCA4, CLEC1A, CNKSR1, DDX19A, DDX56, EID1, EIF2B5, ERLIN1, FAM107A, FXYD1, GMEB1, GORASP2, HAMP, INA, IQGAP2, ISCU, JMJD6, KANK3, KCNAB2, LMOD1, LONP1, LYPD1, MRPL40, MT1G, MUL1, NID2, NNMT, PAX8, PGRMC1, PLXDC1, PODNL1, PSMD14, PZP, RDH11, RRAS2, RRH, SERP1, SERPINA1, SERPINF1, SLAMF8, SNAP25, SPIN1, SSX5, STK25, STRAP, TAF1B, TIPRL, TMCC2, TMEM33, TREX1, VCAM1
Column: 41598_2025_23772_MOESM1_ESM.xlsx-Table_S3-Unnamed_99

Genes (58): AFG3L2, ARHGEF15, ARHGEF16, BFAR, BTBD8, CALCOCO2, CAPN10, CCL16, CCR9, CD160, CNPY2, DNASE2B, DYSF, ECD, FERRY3, FSTL4, FUBP3, GABARAP, GIMAP6, GIT1, GNLY, GNMT, GP6, GPR85, HDAC11, HS3ST3B1, IFI44L, IFITM1, IGF2BP3, KLRG1, LILRB1, MAP7D3, NFASC, NOP10, NTN1, OLFML2A, ORM1, PC, PLK4, PON1, PSTPIP1, RAB33A, RPL36, SEC61G, SERPINA1, SERPINA4, SLC12A5, SNCG, SVEP1, TAC1, TMED9, TMEM184B, TSLIG3A, TUSC2, VPS33A, WNT5A, ZBTB7A, ZNF444
Column: 41598_2025_23772_MOESM1_ESM.xlsx-Table_S3-Unnamed_100

Genes (56): ABCC8, ABI1, ADAM12, AGTPBP1, BUB3, C19orf53, CD300C, CD96, CEP250, CIAO1, CLEC1B, CORO7, CSPP1, CXCR6, DOC2B, ENTREP3, FBXL8, FHL5, FNDC8, GAS7, GMPR2, GPR162, HNRNPA0, KLHL1, LZTS1, MCTS1, MRS2, NBAS, NRXN3, NSUN3, OTC, PCCA, PDCD10, PLA2G2A, PMPCA, POLR1G, POP4, PXMP2, RALY, RNF167, RPH3A, RRAS2, SERPINF2, SLC2A2, STX12, SULF1, TCEAL4, TLL2, TM9SF1, TMED9, TMEM127, TMEM87A, TUSC2, UBXN6, YAP1, ZZZ3
Column: 41598_2025_23772_MOESM1_ESM.xlsx-Table_S3-Unnamed_101

Genes (55): ACTR10, ADAM19, ADAM30, ALG5, ARHGEF15, ASPN, ATP1B4, BCL2L11, CD101, CD93, CDIPT, CLEC3B, COMMD4, CUX2, DBF4, DCAF7, DHRS7B, DIDO1, ELOVL1, ERAL1, ERP29, FRMPD4, FXYD1, HAMP, ICOS, IKZF3, IL17RC, LAX1, LILRA1, LIMD2, LMOD1, MFAP5, MXRA5, NLGN1, NRXN1, PAH, PARK7, PCDH12, PCK1, PIR, PRDX4, RARRES2, REEP1, SERPINF2, SLC6A1, SPIN1, TAOK3, TCTN2, TINF2, TTLL5, UBXN6, VAMP2, VENTX, WDR46, ZNF446
Column: 41598_2025_23772_MOESM1_ESM.xlsx-Table_S3-Unnamed_102

Genes (55): AAK1, ARPC4, ATG5, ATP10B, ATXN10, BIN2, CD160, CLDN14, CPSF7, CYTH4, CZIB, DLEC1, DNAJC28, DNASE2B, ENPP1, EXOC1, FZD7, GABBR2, GMPPA, GPR63, GRAP2, IFT25, IL17RC, KCMF1, KDELR1, LBX1, LILRB3, LRRC15, METAP2, MMRN1, N4BP3, OASL, PCOLCE2, PON1, RABGEF1, RBP4, SERP1, SERPINA5, SEZ6L, SF3B4, SLC30A5, SLC7A2, SNW1, SP140, SPEN, ST7L, STIP1, SYP, TCTN3, TM9SF1, TMX1, TNFSF10, TNNT2, TTLL5, UBIAD1
Column: 41598_2025_23772_MOESM1_ESM.xlsx-Table_S3-Unnamed_103

Genes (56): ACSBG1, AGGF1, ANKRD28, ARFRP1, ASCC3, ATG5, AURKAIP1, C7orf25, CAPN10, COL5A3, DOT1L, EMCN, GGA2, GNLY, GREM1, GUF1, KDM6B, KIF2C, LAS1L, LILRA2, LRRC15, MRPL22, MYOF, N4BP3, NAALADL1, NCBP2, NCKIPSD, PADI4, PCK1, PRDX4, PROM1, PRPF19, PRRC1, PSMF1, PZP, RARRES2, RGS5, SALL1, SEC24A, SERPINA1, SHANK1, SLC22A1, SLC35A5, SPATA7, SPOCK2, STAB1, STMN4, SULT4A1, TAC1, TBK1, TNFRSF14, TNNT3, TSLIG3A, TULP4, XPOT, ZBTB1
Column: 41598_2025_23772_MOESM1_ESM.xlsx-Table_S3-Unnamed_104

Genes (55): ABCB1, ABT1, ADO, ANKRD1, ARHGEF12, BAG3, BTBD7, CACNA1H, CCL16, CD93, CELA2B, CEP250, CHAF1A, FERRY3, FTCD, HECW1, HMGXB3, HNRNPUL1, HPS4, ICOS, INPP4B, JAKMIP2, KDELR2, KIF26B, MAPKAP1, MCF2L, MS4A6A, NPTN, OGFR, PDE5A, PRRC1, RAMP3, RBP4, SCAP, SDC2, SEC62, SERPINF2, SETBP1, SMC2, SOX18, SPINK1, STAB1, STRN4, STX8, TMEM165, TMEM87A, TNP2, TRAT1, TRIM3, TRIM9, TSSK2, UIMC1, UNC45A, ZC3H7B, ZNF358
Column: 41598_2025_23772_MOESM1_ESM.xlsx-Table_S3-Unnamed_105

Genes (54): ABCB4, ADAM19, ADCK2, ATF6, CA14, CLEC4A, CLIC3, CMPK1, CORIN, CRB1, CXCR6, DLGAP5, ELMO1, EXOC7, FBXO22, G6PC3, GLMN, GLYAT, GOLGA7, GPATCH2, GYG2, IFT38, IKZF3, KLHL18, LILRB2, LRRTM2, MDN1, MMADHC, MRPL40, NEDD4L, PANK3, PCDHA6, PCDHGA11, PON1, PREPL, RER1, ROBO4, RTN4, SALL1, SEC61B, SLC16A8, SLC2A2, SRPX2, SUN1, TAT, TCEAL2, TRA2A, TSPAN7, TTC17, UBN1, USH2A, WWP2, YIPF1, ZNF358
Column: 41598_2025_23772_MOESM1_ESM.xlsx-Table_S3-Unnamed_106

Genes (53): AAK1, ABCB9, ADIPOR1, AKAP13, ANKS1A, BCKDK, CACNA1H, CD300A, CLDN6, CPAP, CSTF2T, EFEMP2, EMILIN1, FBXO24, GMEB1, GPR137, GPR171, IMPACT, IRGQ, KYNU, LAX1, LMAN2, LONRF3, MASP1, MELK, MRTFB, NDUFB11, NPHP4, POFUT2, PPCS, RANBP6, RWDD1, SDC2, SEC61A1, SERPINA1, SERPINA7, SHISA6, SIN3B, SKIC3, SLC6A1, SNAP91, TDRD7, TMEM50A, TNFRSF13B, TRAIP, TRPC3, TTLL5, TUBA8, UBIAD1, UQCRQ, VPREB1, VPS35L, ZMYND11
Column: 41598_2025_23772_MOESM1_ESM.xlsx-Table_S3-Unnamed_107

Genes (53): ABCB9, ADAT1, CACNG3, CACNG5, CASS4, CCDC40, CHST5, CLDN1, COQ6, CPA4, CXCL13, DAAM2, DIRAS3, DNAJC16, FAM32A, G3BP2, GPR132, HAMP, INTS11, KCTD2, LYZL6, METTL9, MMADHC, NCKAP1, NPHP4, PLK4, PMFBP1, POMGNT1, PRRC1, PZP, RALY, RCAN2, RNF186, SACM1L, SAFB2, SCRG1, SELENOP, SERPINA4, SIN3B, SLC10A1, SLC13A4, SLC16A6, SLC7A2, STAB1, TIMM22, TM2D1, TMED10, TRAPPC4, TREX1, UGT2B4, ZNF16, ZNF208, ZNF471
Column: 41598_2025_23772_MOESM1_ESM.xlsx-Table_S3-Unnamed_108

Genes (50): AIPL1, APOL1, ARL2BP, ATP13A1, CACNG4, CAND1, CCL27, CEP57, CHST12, COPZ2, CRLF1, CTDSP1, DIRAS3, DNAJC13, DNASE2B, DNPEP, EPN2, EXOC5, GABARAP, HARS2, HNRNPA3, IPCEF1, KCNAB1, KCTD2, KDELR2, KIF14, L1TD1, MCTS1, MDN1, MRPL17, MTO1, NRBP1, OR7A5, POP4, RET, RIGI, RLIM, SERPINF2, SLC22A1, SLC2A2, SLC49A3, TMED7, TMEM39A, TPX2, TUBA1B, UBE2L6, UBQLN2, VPS54, YIF1B, ZNF214
Column: 41598_2025_23772_MOESM1_ESM.xlsx-Table_S3-Unnamed_109

Genes (50): ACTR10, ADCK2, AKAP8L, AP3B2, ARPP19, BEST2, CA14, COL5A3, CSTF2T, DACT1, DCLRE1A, DCTN4, DHRS3, EDC4, FBXO3, FCF1, FXYD1, GLOD4, HRH4, HSD17B6, IL32, IQSEC3, ITM2A, KIAA1614, KLHL12, LMBR1L, LSM14A, MATR3, MMRN2, MRPL15, MTCH1, MTHFD2, NCDN, PDLIM3, POFUT1, PRG3, RNASE4, RPH3A, SETD3, SLC24A2, SLC30A4, SLC6A1, SPINK1, SRRT, STMN2, TRIM32, UFSP2, WASHC4, WDR45, YIF1A
Column: 41598_2025_23772_MOESM1_ESM.xlsx-Table_S3-Unnamed_110

Genes (51): ABCB11, ACBD3, ADAMTS2, ADAT1, ARL2BP, CCDC88A, CCL16, CD93, CISD1, CLEC1A, CNIH4, COPS4, COPS8, DBF4, DKKL1, EDA2R, FAM120A, FAM124B, FBXO9, FCF1, FGF23, G6PC3, HIGD2A, KLK8, MTCH1, NSUN3, PCSK1N, PDLIM7, PIP5K1B, PON1, RANBP9, RWDD1, SAR1A, SCAMP2, SCARA3, SEC24A, SEC63, SLC10A1, SLC7A11, SOX13, SPP1, STAP1, STX12, SUN1, TAB1, TAT, TMEM184B, TRAPPC2L, TRMT2A, TXNL4B, WDFY3
Column: 41598_2025_23772_MOESM1_ESM.xlsx-Table_S3-Unnamed_111

Genes (50): AHDC1, AKR1D1, ARPC2, ARPC4, CCDC40, CLDN17, CLEC1A, DCLRE1B, DDX47, DDX56, ELOVL1, ERLIN1, FBXO21, FNDC3A, KCNMB4, LMTK1, LRRC3, LTB4R2, METTL3, MGAT4A, MKRN2, MTCH1, MTCH2, MXRA8, NCAPD3, NEU3, PAPPA2, PPP1R3C, PRKD3, PROZ, RNF11, RPH3AL, RPUSD2, RSL24D1, SEL1L, SEMA3E, SERPINA7, SIK3, SLC22A1, SPARCL1, SPEN, SPIN1, STIP1, TBC1D16, TCL1A, THAP10, TMED7, TRAPPC4, TRMT2A, ZBTB7A
Column: 41598_2025_23772_MOESM1_ESM.xlsx-Table_S3-Unnamed_112

Genes (48): ADAMTS3, ADI1, BCAS2, BFAR, BMP10, CCDC90B, CDC40, CIAPIN1, DCTN5, DDX47, DNAI1, ERC1, GABARAPL2, H2BC13, HEPH, IFIT5, ISG15, KDELR1, KIF2C, KYNU, LILRB1, MBTPS2, MOSPD3, MTCH2, OLFML3, PPFIA2, PRKD2, PROX1, PRX, RAD50, RALY, RNF167, RPUSD2, SCG3, SEC11A, SETX, SLC1A1, SLC30A5, SPAG5, SPINK1, SRRT, STX17, SULT2A1, TSPAN13, TXN2, UGT2B4, VPS4A, ZNF426
Column: 41598_2025_23772_MOESM1_ESM.xlsx-Table_S3-Unnamed_113

Genes (48): ACAP2, APOL1, AZIN1, CD300C, CNKSR2, DNAJA2, EIF3L, FAF1, FBXL8, FN3K, GAL3ST1, GMPR2, GPKOW, GREB1, HUNK, IBTK, KDM6B, MAGEF1, MAPKAP1, MAST1, MBOAT7, MRC2, NPTN, PCDH12, PGLS, PSMD14, PXMP2, QPCT, RASL10A, RCN3, SERINC3, SLC2A2, SNX13, SPP1, SRPRB, STX18, SYNJ1, TAT, TM4SF5, TOR1AIP1, UCHL5, UNC5C, VPREB3, VPS4A, WDR11, YIF1B, ZDHHC24, ZFTA
Column: 41598_2025_23772_MOESM1_ESM.xlsx-Table_S3-Unnamed_114

Paper: PMC12618648 (part 5 of 6)
